Paper: PMC8553697
Gene lists read by software from the paper's tables and supplementary files (Rummagene). Names were converted to human gene symbols, whatever the organism studied; row order is not kept.

Column: 12015_2021_Article_10157.nxml--Target_gen
Caption: −80 °C before analysis. qRT-PCR for the expression of genes: RUNX, BGLAP, ADIPOQ, FABP4, COL**1**  Primers used for evaluation of differentiation genes activationRUNXRBGLAPADIPOQFABP4COL10A1COL2A1SOX-2C-MYCGAPDHHPRT1
Genes (7): HPRT1, GAPDH, COL2A1, COL10A1, ADIPOQ, FABP4, BGLAP
